Paper: PMC12219554
Gene lists read by software from the paper's tables and supplementary files (Rummagene). Names were converted to human gene symbols, whatever the organism studied; row order is not kept.

Column: 41467_2025_60853_MOESM1_ESM.pdf-0-Genes
Genes (8): BGLAP MMP8 RUNX2 SERPINH1 SOST SPP1 STAT3 TNFRSF11B
